Paper: PMC8784212
Source: Rummagene, which extracts columns of genes from supplementary tables. Genes are given as human symbols even where the study used another organism, and not in the table's order.

Column: 10639_2021_Article_10834.nxml--Unnamed_0; 10639_2021_Article_10834.nxml--Main_Criteria; 10639_2021_Article_10834.nxml--Criteria
Caption: the first three main criteria were C9-Assessment and Evaluation, C1-Adaptation and C4-Security with 0.214, 0.13**8**  Ranked weights of criteriaC9C1C4C2C8C7C3C10C5C11C6
Genes (8): C6, C3, C2, C7, C12orf57, C5, C9, C4A
